Paper: PMC3340926
Source: Rummagene, which extracts columns of genes from supplementary tables. Genes are given as human symbols even where the study used another organism, and not in the table's order.

Column: NIHMS314865-supplement-2.xls-sTable3-Unnamed_5
Genes (45): ALDH2, ATG7, ATP2B1, ATXN2, BAG6, BMP6, CABCOCO1, CACNB2, CAPZA1, CASZ1, CENPW, CFAP74, CHD6, CSK, CSNK1G3, FES, FGD5, GOSR2, GUCY1A1, HDAC9, LRPPRC, MECOM, MTHFR, NPPA, NRCAM, NT5C2, PHETA1, PLCD3, PLCE1, PLEKHA7, PNPLA8, PPP4R3B, PRDM6, PREX2, RCOR2, SH2B3, SLC12A3, SLC39A8, SOX6, SYNPO2L, TBX2, TNKS, ULK4, WBP1L, ZNF652

Column: NIHMS314865-supplement-2.xls-sTable3-Unnamed_13
Genes (16): ADM, ATP2B1, CABCOCO1, EBF1, FGF5, GOSR2, HFE, JAG1, MOV10, PLCE1, PLEKHA7, SH2B3, SLC39A8, SLC4A7, ULK4, ZNF652

Column: NIHMS314865-supplement-2.xls-sTable4-Supplementary_Table_4_Staged_validation_results
Genes (22): ADM, ATP2B1, CABCOCO1, EBF1, FGF5, GOSR2, GRIFIN, HAAO, HFE, JAG1, MECOM, MOV10, NRCAM, PLCD3, PLCE1, PLEKHA7, SH2B3, SLC12A3, SLC39A8, SLC4A7, ULK4, ZNF652

Column: NIHMS314865-supplement-2.xls-sTable5-Supplementary_Table_5_Summary_of_newly_discovered_or_previously_reported_loci; NIHMS314865-supplement-2.xls-sTable8-Supplementary_Table_8_Sex-_and_BMI-interaction_results; NIHMS314865-supplement-2.xls-sTable12-Supplementary_Table_12_Association_analyses_in_samples_of_non-European_ancestry_by_SNP; nihms314865.nxml--Locus
Caption: DBP, or both in the meta-analysis combining discovery and follow up data (Fig. 1, **Table 1**)  Summary association results for 29 BP SNPsSummary association statistics, based on combined discovery and follow-up data, for 29 independent SNPs in individuals of European ancestry are shown. New genome-wide significant findings (17 SNPs) are presented in the top half of the table, data on 12 previously published signals are presented in the lower halfBetaMOV10SLC4A7MECOMSLC39A8GUCY1A3-GUCY1B3NPR3-C5orf23EBF1HFEBAT2-BAT5CACNB2(5′)PLCE1ADMFLJ32810-TMEM133FURIN-FESGOSR2JAG1GNAS-EDN3MTHFR-NPPBULK4FGF5CACNB2(3′)C10orf107CYP17A1-NT5C2PLEKHA7ATP2B1SH2B3TBX5-TBX3CYP1A1-ULK3ZNF652
Genes (17): ADM, ATP2B1, CABCOCO1, EBF1, FGF5, GOSR2, HFE, JAG1, MECOM, MOV10, PLCE1, PLEKHA7, SH2B3, SLC39A8, SLC4A7, ULK4, ZNF652

Column: NIHMS314865-supplement-2.xls-sTable7-Supplementary_Table_7_Non-synonymous_SNP_lookups
Genes (6): HFE, MOV10, SH2B3, SLC39A8, SLC4A7, ULK4

Column: NIHMS314865-supplement-2.xls-sTable7-Unnamed_5
Genes (7): HFE, PRRC2A, SH2B3, SLC39A8, SLC4A7, ST7L, ULK4

Column: nihms314865.pdf-0-MOV10
Genes (8): ADM, EBF1, GOSR2, HFE, MECOM, PLCE1, SLC39A8, SLC4A7

Column: nihms314865.pdf-1-JAG1
Genes (7): ATP2B1, CABCOCO1, FGF5, PLEKHA7, SH2B3, ULK4, ZNF652
